Paper: PMC12679811 (part 1 of 3)
Source: Rummagene, which extracts columns of genes from supplementary tables. Genes are given as human symbols even where the study used another organism, and not in the table's order.

Column: JMV-97-e70742-s005.xlsx-Suppl_Table_1_c-e-Input_table_for_in_vitro_enrichment_analysis_containing_meta-DEGs; JMV-97-e70742-s005.xlsx-Suppl_Table_1_c-e-Unnamed_8; JMV-97-e70742-s005.xlsx-Suppl_Table_7b-Unnamed_15; JMV-97-e70742-s005.xlsx-Suppl_Table_7b-Unnamed_34; JMV-97-e70742-s005.xlsx-Suppl_Table_7b-Unnamed_53; and 6 more
Genes (10): GCH1 VSIG4 NRG1 IL33 HP C9 TRIM71 WDR62 OLFM1 DBH

Column: JMV-97-e70742-s005.xlsx-Suppl_Table_1_c-e-Unnamed_19
Genes (785): OAS2 SCN1A BDKRB1 PHLDA2 SERPINC1 BAMBI FGFR4 HGFAC CHRNB2 TXNRD1 ACADL ABCG4 GNMT ITGBL1 DAO GALNT8 GRM1 GPR37 SLC45A2 SLC17A3 MFGE8 ATP2C2 CD151 DHRS7 TRIM5 S1PR3 C1QTNF1 GCHFR PCBD2 HLA-DPA1 FGF12 TGFB2 CCL2 COL12A1 SULT1E1 SLC8A2 ALDOB SLC6A7 SMAD7 FA2H FTCD RLN3 ACSM5 SLC6A3 HRG FETUB ID1 SLC22A1 NR0B2 AIFM1 PFKP MX2 AGBL2 CAV1 TMPRSS6 OAS1 XDH AKR7A2 HSPA8 CHAC1 VTN FGFBP1 SLC27A5 TGFB3 CD22 IL7 CHI3L1 PUS3 AGO3 MELTF CTSB APOA5 PZP ITIH1 CXCL6 TFF2 ALOXE3 HAPLN4 CYP1A1 MMP10 PRKG1 STAT1 DDX5 PPARD IVD PLEK2 UROC1 AAMP RPS6 RPL3 CYP3A4 FZD5 COXFA4 GPD1 ANXA1 GPHB5 UGP2 PDE10A MCOLN3 ASIC4 DNAJB1 IDH3B PDE6G AKR1B10 CD14 LGALS9 RIGI RBP5 SOCS2 SLC16A13 GC TNFSF18 HSD11B1 PRR7 DDX60L KCNJ12 IFNW1 NOS2 GLRB SVBP APOL3 CYP4A22 CFHR3 PRMT1 FOLR1 CCKBR HSD17B6 CH25H ITGAE CBS LCN2 TYMP PGLYRP2 ACOX2 RYR1 C1R CYP2B6 CYP51A1 CXCL13 KMO TTPA LRP2 ATP1A2 NDUFC2 STEAP4 SLCO1A2 TGFBI ABCC8 SYT17 ELFN1 RDH5 CTSS SCN11A SLC16A3 SLC17A1 CYB561D2 MC5R APOE INSL3 NRP1 HRH3 CXCL8 SPP1 GALM ABCC9 NDUFA1 SEMA5B CBR1 ACAA2 ADH4 GREM1 NT5C3A ADAMTS15 RPUSD2 SLC34A1 CD44 LGALS1 FABP2 AQP8 KCNJ8 STBD1 ANO3 CSF3 FCN3 HLA-DPB1 HJV CYP4F3 SRD5A3 CLCNKB MRPL16 SERPINB6 P2RX5 LIF SYT11 STC2 S100A14 CYP3A43 PIPOX SERPINB8 GFUS ITPR3 LDHD ACSL5 MYO1B LVRN ANXA3 ADH1C CFHR4 NDUFS5 FOLR2 CD81 ABCB4 LOXL4 SCN3A AVP GJA8 CTSH MRPL54 OSBPL6 TNXB AFM PYY IL1RN SLC40A1 DECR1 THBS2 SORCS1 TRH COL3A1 NOTCH1 ABCG8 EGLN2 SERPINA6 GBP5 CRYBG2 SUOX FRRS1 RSAD2 FABP3 DHRS4 NFU1 COL9A1 ADCY1 SNAP25 SMOC1 QRFPR PDGFB PRDX1 CCL25 CYP3A5 OPRM1 OSBPL10 TENM1 SH3BP5 PCCA HBEGF RPL34 CD5L TP53I3 THBS1 TM7SF2 APOB HLA-DQB1 LIPG DDX60 SLC5A5 SLC37A2 LRPAP1 CNGB1 ANXA4 ADA2 NDUFB9 ACSM2B RHBG HLA-DMB PDGFRA SLCO1B3 CLEC4G GSAP TF COX4I1 SLC2A1 FSTL1 ITGB6 NTN4 FMO3 IL17C RTP4 NEDD4 COL14A1 HELZ2 HAO2 HSPB1 BCAN FPR1 GUCY2D CYP4F2 AKR1D1 SMAD6 SRPX PLSCR2 AMBP GRIN1 TRPA1 IL6 STAP1 SULF2 COMP SERPINA4 DRD4 KCNS1 HTR1D DPM1 ITIH3 RARA DGKA CALM1 TRPM6 FRMD5 SLC7A7 ANOS1 CCL5 CFHR2 KNG1 DMBT1 OPRK1 CSF1 SRD5A2 RACK1 ATP6V0D2 VCAN SERPINB2 GATA3 GLDC ECM1 CCR8 PPIB SLC51B RPS18 NMB TREM2 APOA4 GPR84 STRA6 PRODH2 LEFTY1 FAM3D SLC6A1 SPP2 P2RX1 CXCL1 CFHR5 IBSP CASR KCNK5 ADAMTS5 STX3 GLP2R KLKB1 FBN1 SLC16A8 CALHM1 PROKR2 ANXA2 HAPLN3 ANKRD1 CD1C PRKG2 ISG20 UTS2R GBP4 HSD3B1 CYP26B1 CPNE9 NFASC COL6A1 IL1A TXNIP GABRG3 HLA-DRA OGFOD3 KCNN1 APLP1 LRTM2 VIPR2 HKDC1 F12 BEST2 CYP19A1 CXCL3 ANGPTL3 GALNT18 SERPINF2 CYP2J2 GPX7 FGF23 GALK1 DHRS7B ABCG5 INSL6 PCBD1 ENPP1 MMP1 CRIM1 BDH1 TRPM1 AHSG PKLR S100A2 SPRY4 VSTM2L PITPNM2 HLA-DRB1 WFS1 AGTRAP CYP2C8 INS VCAM1 PLA2G4C ZBP1 CHRNA1 CCL15 NSDHL IL36B PGD NRG2 VLDLR CYP21A2 BDKRB2 ADAMTS8 REEP2 SMAD2 MYOF CPA4 ABCA13 ITGB7 HAO1 TMLHE TNFSF10 KCNK13 UGT1A9 SLC7A1 ACOT12 PARK7 RBP7 CLDN4 IL1B CYP1B1 SLC25A28 INHBC FABP1 CYP4F12 CPA2 PHYH OAS3 S100P ADH1B RPL13A SLC5A12 GABRQ SAG CHRNA2 SPINK1 KCNJ5 GPNMB GRIK4 TRUB2 CNTN5 ACP5 ACSL4 TNFAIP6 GREM2 ATP6V1B1 TRPC4 SLC17A2 HSD17B13 FGF10 DSP LTB SEMA7A GHRH NDUFAB1 CALR LGR6 AGR2 RPL23 ACSM3 ADAD2 AKR1B1 KDM3A GSTA1 EGR2 GPC3 IFNB1 TLR7 LRRC38 DHRS3 GPR37L1 DAB2 CLECL1 ALDOC FABP4 TFPI2 CHST15 HTR3A SCN9A SEMA3G HSD3B2 MRPS9 ITGA4 CXCL5 NOX5 FGFR2 GALNT16 GAD1 RPS5 PIK3C2G ID3 RPS20 FBP1 APOC3 HLA-F C2 TRAF1 CCL22 AVPR2 SLC28A1 HSPBP1 CRYM TAP1 SLC7A6 OTC SLC6A12 SFRP1 VDR CYP2E1 PGAM1 ABCA5 KCNT2 HSPA1A KCNE1 ICAM1 FMO1 ADRB2 CAT SERPINA12 MRPL51 PRDX5 APLP2 APOC1 SLC22A7 CD163L1 KLRC3 ARL14 CCL8 DDR2 OSBPL7 TNFSF9 GPR35 SCARA5 CYB561D1 AKR1C4 IL23A ITIH5 HABP2 ATP10A ITGAD HSD17B2 KCNG1 CD9 ACHE HSD17B10 CCL17 RORC MX1 PTN MAG LAMB1 CCDC80 SERPINA5 SELENOF ALB SLC30A8 IL11 CACNG8 SLC10A1 MASP1 PLSCR4 PTGS1 AGMO GALR3 SLC30A10 SPR SCT FCER2 RPL36AL ADHFE1 MAPK8IP1 HMGB1 CLEC1B LYPD3 SCNN1B APOH KCNC2 ITIH2 TAP2 ASPDH PUSL1 REG3A RPL4 COLEC12 SERPINE2 HLA-DOA COMMD1 ENG CYB5A SLC7A8 CD300LF MAP1B CYB5D2 ATP10B CYSLTR1 ADH1A KCNK16 CYP4A11 S1PR2 LYVE1 NOD2 COL18A1 CCL24 CD36 STARD5 MRPS31 ISG15 OASL SLC38A3 IKBKG DBI OGDHL NDUFA12 AIFM2 AGXT HSD17B11 EGLN3 GALNT15 ITGAM DHX58 PPP1R3C GRID1 HLA-DOB CD109 SIGLEC10 RRM2 FCN1 C1S RPL9 QDPR C5 SLC22A9 AKR1C2 GAL BMP10 LPA PRXL2A NIPAL4 PLG LRP1 CTHRC1 THRSP KDM7A ACE2 CHRM2 GHRHR IGFBP1 ADH6 SLC13A5 CD4 SLC16A14 DDC HTR7 ROBO3 SERPIND1 FTH1 NLRP11 IYD ITGA8 CYP27A1 GALE SLC17A4 ATP11A KL LOX SLC51A NCF2 SQOR NPM1 BBOX1 LAMA3 IAPP PLSCR1 DHRS2 HACL2 NGFR MAOB BSND PTX3 CYP2C19 SLC9D1 ME3 PRDX4 ATP1A4 MRC1 LSS HP AVPR1B CALM3 MRPL43 ZG16 GSTM2 SERPINA7 RPL10 RHCG GPX1 KDM5B HAAO RDH13 HSD17B4 ACOX3 CCL7 WNT7A FADS2 MRPS15 TNC SLCO1B1 UBE2L6 NKTR ITGB5 APOF FOS IL38 TRHDE IL37 PCK1 ICAM4 APOM IFIH1 TDO2 APLNR FUOM SLC9A9 KCNH8 KCNMB1 RARRES1 CHRND SLC1A2 TRPM2 ABCB11 CA5A LAMC2 SERPINA3 TRPM7 PSME1 HSD17B8 NEDD4L PAH FGG STAT2 ANG IGFBP3 IGFBP6 CACNA1G CCL20 CX3CL1 ITCH CYP26A1 AGL CCN1 VIL1 SLC26A3 CDKN2B AGRN ZNFX1 NDUFS6 APOA2 CEMIP

Column: JMV-97-e70742-s005.xlsx-Suppl_Table_2a-Input_meta-DEGs_associated_with_intersections_of_hepatitis_BP_PBMC_and_liver_conditions; JMV-97-e70742-s005.xlsx-Suppl_Table_2a-Output_from_upsetplot
Genes (1204): CEP55 GABRQ RFX8 ORM2 MMP9 CYP1B1 PRAME CYP26A1 ZNF517 FYB1 CDC25A B4GALNT2 DLGAP5 RAB34 CBX8 CLU CHRNA3 VTN DCDC1 ST3GAL6 RYR2 GNAZ FBP1 SERPINE2 KCNJ12 ESM1 DPYSL3 PLVAP IRF8 CD200 GOLPH3L AGTR1 CES1 S100A12 MYT1 JCAD MAGEC1 FCN3 ID2 NPFFR2 CPLX2 ETV4 F11 CDC7 MT1X MCM10 EPHA3 UGT2B10 TENM1 FETUB IGSF1 TNFAIP6 GPRIN1 COL1A1 IKBKE TSLP NAP1L1 SH3YL1 GBA1 EHHADH STMN3 VIPR1 CD24 JAG1 HROB WDR62 ZBTB9 MT1A VLDLR PIK3R2 MSH2 MAP1B CXCL16 UHRF1 NUSAP1 CELSR2 CYP2J2 SLC38A1 PRC1 IGF2BP1 SFRP1 MUC12 DMBX1 ATAD2 IGFBP6 SQLE PCDHB2 STAB1 PRR11 EZH2 PIWIL4 HMX3 MT1H TRIM49 PLA2G2C ADAM22 ADGRE2 FEZ1 CLEC4D ACSL4 CCBE1 APLN TNFAIP3 ENPP2 KIF23 SPRY2 NALF2 FCN1 THBS2 HOXA13 MKI67 C7 FBXO10 SERPINH1 EPRS1 TRABD2A FABP1 UGT1A9 NFKBIZ INSRR PLAUR RNASE1 MACIR EPCAM ITGB8 PTP4A3 HMGA1 RIDA IL11 SIX1 SLC25A33 FBXL3 PER1 QRFPR ESR1 PLXNC1 HAAO SOX13 SNAP25 TENM3 SHOX2 HLA-DQA1 RSPO3 SYT5 TACSTD2 NOTCH3 ARHGAP40 PDE7B SIPA1L3 ADGRG7 MT1M ZNF135 FPR2 DISP3 UTS2 PROC CCN2 NR4A2 FNDC5 PADI2 RAB26 SALL2 MAP2 KL NLRP14 MYC RAB3D MMRN1 TIAM2 PCDHB11 INTS3 TRIM71 AMH DLG5 KCNE5 CD34 MAGEA1 COL1A2 PAGE4 CCL4 CXCL2 PDGFRB USP6NL LAMC1 MAPK12 CRP SEMA7A ZBED2 SOCS2 SMYD2 ACTA2 PGLYRP2 SEMA3G CCDC80 ANOS1 SACK1D MAPK13 ARHGEF40 MID1IP1 CYBB ADD2 ITGA6 SEZ6L2 SLC22A3 GABRE FZD6 POLD1 PCNA NES UGT2A3 TLX1 DCDC2 UBE2E1 DPEP1 ABL2 GMNN AKR1C4 HBD RPS15 SPOCK3 MINAR1 CTNNA2 DAAM2 BTNL3 NRXN3 IBSP ZNF300 SOX11 DCX TPM1 SLC5A3 CPEB2 DCXR PLPPR4 LMO2 ROBO1 CCN3 PAPPA2 CCNA2 FANCD2 CLSPN TFAP2A SHLD1 NFAM1 IRF1 AJUBA ADGRE1 STEAP2 TNNT2 ERRFI1 FGR NR4A1 NPY1R ABCC9 FGL1 AURKB FCGR3B PCSK9 ACTG2 CD302 PNMA1 MMP14 DLX6 SHCBP1 SFRP4 HBA1 THBS4 SLC30A3 ZNF92 PTGS2 ZDHHC23 FXYD2 GRHL2 CR1 SLC26A6 CEP131 RASGRF1 BICC1 IL7R CHRM2 GRAMD1C RFLNA ACADL CXCL11 PDK4 JPH1 CDC20 ARHGAP11B VXN SERPINI1 HAPLN1 ANXA3 TAFA4 BMPER FIGNL1 MCM8 ARK2C EDNRB BTNL8 SEPTIN3 TTK THY1 WNT2B MAP2K1 PLIN5 FLRT2 SORT1 ZNF284 EXO1 CD180 SIRPB1 SREBF2 BHLHA15 RIMBP3 HGF E2F1 CSRNP1 SMARCA4 APOC3 DMBT1 PPP4R3C NOCT C6 RAPGEF2 UNC13A AGPAT2 WDHD1 FER1L6 ARHGEF11 LILRA1 SERPINA11 DLL4 ADAM15 ADGRB2 IL9R ZDHHC11 TNFSF11 FCER1A PRDM16 APOH MOSPD1 PDLIM7 LRRC14 ZNF724 PTPN14 CD160 OSMR NRN1 LCN2 TBX4 LILRA2 RFC4 SIGLEC16 CRIPTO NANOS1 RECQL4 SYAP1 ITPKA EI24 NOG PRXL2B ADAMTS18 COL5A2 EFNA4 BEX1 CD177 NR3C2 GHRHR GABRR3 CCN6 PRRX1 NAV3 DEPDC1B VCAN COLEC11 CDH11 KCNE1 IGFBP3 TRIB2 TRIB1 YWHAZ PDE2A CCL19 NSMCE2 STK17A AXL WNT2 IRX3 IL6 RACGAP1 ESPL1 AREG MSMP MARCO VASH2 NPTX2 ZNF883 HMGB2 ANG KDM3A PTGDS DBNDD2 PLK1 DBH CA2 CCR1 CKS2 MMRN2 UGT1A10 SLC38A2 GLDC ACP4 TNFRSF19 PDZK1 SPP1 ADCY1 KPNA2 AZIN1 RAB3C PLPP3 ADIRF EYA1 INHBB CDCA2 BCAN FOSB B3GNT5 CDKN2A EHMT2 SLC5A1 PNP DUOX2 PCDHB13 NNMT STXBP5L MICB CDH8 NIBAN1 ZNF83 SULF2 ANLN CDH13 GCGR MEOX2 ZIC2 AKAP12 HLA-DRB5 HJURP DBNDD1 CREB3L1 ANGPTL8 BMP4 CCR3 IL1R1 NLRP12 SHMT1 EMX1 TES FREM2 AMBP HILPDA CD14 HTR1F CLK2 BMP7 MMP8 TAF6 SUCO C8B ADGRD1 DEFA1 HTR2A ATP6V1C2 ASTL APCS SKAP1 HTR3B DUSP2 FOXO1 TCF19 SEPTIN1 UGT1A8 COLEC12 CDCA7 MAGEC2 GRIN2A TRIM31 NDNF PTGER2 SOX9 CD300A GADD45G PAIP2B CLEC3B NGFR STRA6 SFRP5 CSPG4 TCIM ALPL MAGED4 TRIM51 SNX25 CDC25C INSIG1 SPINK5 CILP P2RX3 AGXT2 SERPINA4 FYB2 LPGAT1 NAMPT CLDN10 UGT1A7 CXCR4 INAVA IRAK1 BOP1 RAB3B BPI CXCL6 C9 TIMP4 PTK7 ASXL3 CCR6 SLC7A2 ADGRV1 SLCO2B1 WFDC1 PM20D2 GSDMC TLR4 S100A9 HSP90AB1 STMND1 SLC34A1 NCAM1 RAB25 DGKI H2BC21 SYT9 ZFP36 CHST4 CD244 EPB41L4B TOP2A NOX4 HLA-DQA2 PRKDC IGFBP7 PAFAH1B3 STMN1 AMIGO1 DNMT3A KREMEN1 ODAM RRAGD BCO2 DKK3 XCL1 SPTY2D1 ZNF696 HLA-DRB3 AVPI1 MELK PKDCC MT1E ISX SSX2 KIF18B CXCL14 NXPH4 ADRA2A H2AC25 THRSP PLPPR1 AFF2 ANXA8 CH25H HHIP HLA-DRA EPHB1 STC2 TESMIN CEACAM1 HEY1 SAA1 CFP FXYD3 UGT1A4 RMI2 CDK13 FPR1 TPX2 ADRA1B SERPING1 DNASE1L3 MYEF2 ZNF695 PIK3R1 PDGFA CLDN15 SMOC2 EBF2 DCN ATF7 RIMBP3B ZNF560 TRIM16 CLDN22 MTR KCP TCF23 DSCAM SYT10 OLFM4 HAND2 FERMT1 ZBTB33 ERC2 MTARC2 LTF RGS10 ZNF704 GPSM1 IL10 KIF20B LGALS2 KIF11 SORL1 SH3PXD2B WFDC2 OTX1 IL1RAPL1 PTGDR2 RC3H2 BMP10 OLFM1 GPR171 STMN2 EPPK1 GSTA1 FGB MCIDAS SLPI TRPC6 ZNF727 FXYD6 LEF1 IGF1 CYRIB HOXD4 SMAD9 LILRB2 CDKN2B CD4 UBQLN1 CSF3R STIL LIFR MGAM RGS1 STAB2 PROK2 HP TPRN DKK2 MSI1 HCAR2 ALPK2 RHEX RIMBP3C PIK3AP1 PTH2R CXCL12 APOA5 TKFC RAD51AP1 CENPA TM6SF2 CDA APOA1 KIF14 SPAG6 PTGFR LOXL2 ITIH4 UBD ACMSD E2F7 E2F8 PCDHB14 ULBP3 FOXM1 PEG3 VWF SCN4A FGA SERPINB2 TARBP1 ANGPT1 LTK ELAVL2 PLXNA4 VCX CD46 OSR2 RGS2 IFI16 SALL4 LGALS3 VKORC1L1 FOXN4 TRAIP JAG2 BIRC5 BMP5 GINS1 PAQR8 BICDL1 KIF2C SACK1H RETREG1 PTGR1 CSPG5 FXN HSPB1 FLVCR1 GADD45B FEN1 ROBO2 EFEMP1 ADGRG5 WDR76 GMFB GRB10 ZDHHC8 IL1RAP PODXL CAT MT1F GSN RNF5 TBC1D16 COL3A1 ACTN2 TEK TNFRSF13C IL13RA2 CAMKK1 GNG4 SYNGAP1 EPHA2 IL1B CACNA1G JCHAIN H2BC11 EBI3 ERMN HOMER3 TMEM98 GLP1R ADGRL3 RAB11FIP4 SFN RRM2 SLC7A8 MMP12 TCF3 CTSE GATA2 TASL COL5A1 GRIN2B EPHB2 REG3A DBF4 APBA1 MYB TXNDC5 MAPK8IP2 SULT1E1 NQO1 DUOX1 CD1D USP36 IRF2BP2 EEF1E1 ADRA2B ALKAL1 PLK2 RTKN2 ADGRG6 JAML KLHL12 RAMP3 HTR4 CDC6 APOBEC3A FCN2 SIK1 HMGA2 GDF2 H2AC8 ATP9A STYXL2 H1-4 ARHGAP11A SEPTIN8 GNAO1 ZIC5 ECRG4 BLM LIME1 MAP10 PCDHB5 CYP2D7 LRG1 CXCR2 SHISA9 CCNF FGFR3 ZNF669 KIF4A CYFIP2 IFI30 KITLG TMIGD3 CCL14 MYBL2 FGF23 TEAD2 C2CD4B CDCA8 NRXN1 COL4A1 CBFA2T3 WBP2NL CTSL EPHA10 IGF2BP2 FSTL3 NR2E1 TMSB15A CDKN3 FABP4 FOS RNF43 FGG TUBB2B ORM1 ECM1 DTNA AGO2 DACH1 SYT8 SKA1 SLITRK4 RRS1 AMPH HBB IER3 MAGEA3 CRIM1 ILF2 METRNL GAD1 BCL9 ADGRE3 GADD45A GP1BB RFX5 ZNF396 HOXD3 TRIM11 NSD2 CFTR SLC22A1 LGI1 HES6 ADGRL4 MNX1 SCAMP5 NTF3 AURKA BUB1 MT1G F2 RND1 HLA-DPA1 UGT2B17 CCL20 SOX4 TNFRSF6B DLX5 ROR2 TIMP1 PDGFB LRRC26 HPR FXYD1 ARG1 WDR5 UGT2B28 MTCL2 CCL2 IL12B SIX4 RBM3 C8A VSIG4 EHF PGLYRP1 MT1HL1 CTSV SKA3 HEMGN NRG1 TICRR UBE2T RBL1 ARHGEF2 PRDM5 FCGR2B ALOX15B CD109 PIP5K1B PABPC1 ABCA12 ADAMDEC1 GRM7 METTL18 S100A8 SPOCK1 VNN1 ITGB1 C1QTNF3 LHX4 CACNA1A NPNT FBXO43 DBN1 LIN9 GRIA2 TREM1 SLC6A20 ENAH PPARG PLAU PALM3 COL2A1 ACKR3 ECT2 HOXD8 MRC1 SLC4A4 FFAR2 PRKAA2 NXN NEK2 TIFAB EFNB3 PITX1 MST1 DPF3 CRHBP CXCR1 MFSD2A DEPDC1 GCH1 SLC12A2 CYP4F2 WHRN PDXP BARD1 PTGIS APOLD1 TPST1 ACHE NPR3 GHR P2RY12 NR4A3 USP15 KCTD17 SEPTIN5 MDK XG ATP2C2 DHRS4 PLCB4 ZNF730 INTS7 AEBP1 LYZ GRPR BMP2 PPARGC1A EREG CHRNA4 HOMER1 PARP1 RBMX HTR1D SHC2 CCNY DCANP1 KIF2A GLUL SPINT2 ATP8A2 DUSP10 CNIH4 NLRC4 GSDME RNF213 CCN4 KCNQ3 STRA8 ADAMTS1 SLC39A5 POLQ SHH PLAG1 CKAP2 NUDT1 ADGRG2 LBH TRPS1 MTARC1 PTH1R ATAD5 LILRB1 SULF1 SLC6A13 TMEM278 PLCB1 GNAL ERFE APOBEC3H PHACTR1 ZKSCAN3 ATOH8 SLC1A3 MPZ ID1 VPS72 AHNAK2 RBM24 H2BC8 TREM2 ZNF705A MPZL1 ZNF572 TGFB2 KRT17 SIGLEC1 ELAPOR2 KLKB1 GBP7 GBP2 RBBP4 ECHDC3 HPGD CD300LF AIFM2 GNA14 ASPH SIGIRR CCL18 E2F2 NGF C4BPA FOXI2 CIDEB MIER1 RAP2A PCLAF STXBP6 MMUT PSRC1 CDK1 GCK IL33 CLSTN2 TRPV1 VCAM1 ENPP3 ZNF791 EGR2 MEFV AVPR1B CPEB3 GDF1 EGR3 IL5RA S100A10 BIRC3 IGF2BP3 ZNF75A PNMA3 LTBP2 MCM2 F3 SHC1 TMEM119 HAMP SOSTDC1 CDKN2C MT2A DKK1 HJV CAMK2B CAPG FCGR3A PTHLH ADM PON1 LHFPL4 TESC DDT VAX2 FLRT1 ZBTB41 RNF157 PTPRT SMG5 HDGFL3 CHI3L1 CCNJL HOXB13 PHLDA3 SLC26A3 TRIM59 DDI2 ZFPM2 PALLD CENPE RIMS2 ATP1B1 THBS1 MBL2 ARHGAP39 FSTL4 ASS1 DEFA3 CACNA1S YBX1 GABRP TIGAR PRUNE1 ZNF711 CCN5 ANXA2 SCRIB H1-3 GLMP PLG CPE MAD2L1 TENT5B SAPCD2 XRCC2 CAND2 ARID4B DUSP1 NDRG1 PCK1 CTNND2 PLP1 ITLN1 IL4 UGT2B7 NTRK3 PRCC ADCYAP1R1 MAP4K4 PMAIP1 C1QTNF1 PKN2 BTG3 TRPV3 MCC GABBR2 KIF20A H2AX GBA3 MAGEB17 GAP43 ICOSLG EPHX2 COL4A2 EGR1 MYO1A GPC3 NPY5R MFSD6 PAIP2 SCIMP TEDC2 MMP7 HMOX1

Column: JMV-97-e70742-s005.xlsx-Suppl_Table_2b-Unnamed_8
Genes (1406): ZNF711 LRRC26 KIF18A HTR1F PTH2R RAD51AP1 HOMER1 HTR4 SPOCK3 TLR4 RACGAP1 NPTX2 APLN GNAL IGFBP7 TCF3 ITLN1 DMBX1 ADGRE3 RGS2 OTOA GRIN2A SMPD3 MAGEA3 PBK ACTN2 CFAP47 CDC25A PON1 KPNA2 DMKN ECM1 MSTO1 KCNN3 CYP2A7 RETREG1 FFAR2 ANGPT1 COL15A1 CYP4A11 CDA GP1BB TRIM59 NCKAP5 SPP2 CHRM2 GNE VWF H1-4 CEP55 RFC4 RAB34 GMFB TCF23 FYB2 HGFAC C9 SLC12A2 BTNL8 IL1RAPL1 CCN6 HELLS SULT2A1 STAB1 HMOX1 ARHGEF11 ZKSCAN3 LDHAL6B SACK1H ACOX1 ASPG PLPPR4 TRPC6 NLRP14 FABP1 CXCR1 GNMT SLC27A5 LIFR MMRN1 GAL3ST1 ABCA8 SMAD9 GGACT EEF1E1 MAGEC2 CD14 BMP4 TEK SALL2 SFRP5 ST3GAL6 GALNT5 C1GALT1C1L MUC12 DCANP1 TRIB2 CREB3L1 FPR1 PGM1 PNP IGFBP6 BICDL1 HOXB13 NDRG1 FCN1 UNC13A KCNK9 DBN1 ARSL GABRE MASP1 PLAAT3 ABCC9 SCIMP UBE2C GCK ITGA2 STIL CBS CYP19A1 SLC51A FEZ1 GOLPH3L FGR LOXL1 TIGAR HASPIN TMEM119 PLPPR1 TICRR SORL1 ZFP36 CENPA SLC9B2 TIMP1 SLC22A10 GRPR P3H4 CCR6 ZNF517 MCOLN3 MT1A RBP7 ANGPTL8 COL5A1 ACSL4 POTEE AIF1L PLP2 MACIR ACSM5 ITGB8 PLAUR TREM1 BCHE FYB1 PROC SOCS2 KCNE1 SHH DHRS4L2 NXT2 HAND2 LCN2 MT1HL1 SLC41A2 SCAMP5 MTFR2 KRT23 G6PC1 JAML UGT2B7 TP53I3 MMP9 ESPL1 NTF3 ACMSD DMBT1 PITX1 CXCL12 TRIM11 CD300A MTHFD1 ZNF883 PSRC1 CBX8 AGXT ACTA2 PLAG1 SLC7A2 H2AX MSI1 CYP8B1 USP6NL HOXD8 APBA1 APOC3 CFTR NEK2 SLC1A7 ADAM22 KIRREL1 ANO4 TENM1 CCNE2 PROM1 ESR1 SLC10A1 PRC1 CXCL2 AGTR1 GEM STXBP5L HGF AURKA EPHB2 BCAS1 CYP2C19 CELSR2 RIMBP3 AMBP SEMA3G FCGR2B PDZK1 WASHC2A KCNJ6 UGT2B17 TESC PFKFB2 ANXA8 DUOX2 CAMK2B PALM3 RPE65 EPRS1 ORM1 IL7R ADGRG2 NRG1 LGALS3 XG CCNE1 IGSF1 KIF20A LMNB1 SLC35F3 ENAH TRPC4 TREM2 H1-3 CXCR4 DEFA3 CETP MFAP5 SERPINH1 MCM8 PCSK2 EGR3 SLC6A13 EBF2 PGLYRP2 PCNA SACK1D ADH1B PLVAP LOX BMP2 TLCD3B NR4A2 CCN4 IL12B GNAO1 SH3YL1 SPIRE1 PDGFB F3 VTN ACP4 POLD1 LTK FXN ACOX2 MAGEC1 CDKN2B UGT2B10 TPM1 PLPP3 SREBF2 CXCL11 RBL1 QRFPR COLEC10 LIN9 ERRFI1 APOA5 SMYD2 FETUB DUOX1 HSD3B1 SLC4A4 TRIM47 ATAD2 FBP1 PCDHB14 H4C9 AIFM2 ADGRG5 NALF2 ADAM15 ELAVL2 SCN11A CCL14 NGFR ERC2 ABHD6 ADRA2A PLCB1 PDE7B ETS2 GALNT13 RFLNA VCAN PLOD3 NAAA MMP12 HLA-DRA GCH1 CTH PARP1 IGF2BP3 SGCE COL1A2 HOXD3 HMX3 FOS ATP1B1 ABCC6 TRIM71 APOBEC3A GPRIN1 ZBTB33 MYC SLC9A2 TPTE MCIDAS KCTD17 CDKN2A GABBR2 CYFIP2 PPARGC1A TSLP KCNG3 AKR1B10 HAPLN1 MYBL2 SCP2 HP HES6 ALDH6A1 FOSB SSX2 B3GALNT2 SIX1 NQO1 FSTL4 KCNN2 LPGAT1 HSPB1 STEAP2 CDKN2C MNS1 SIK1 FAM20B HBB FGL1 DLG5 NRXN1 UGT2A3 PIERCE1 SLC5A1 SOSTDC1 FANCD2 AZIN1 HCAR2 WDR62 CFP ACADSB CACNA1A CYP2E1 PFKFB3 APOL1 TAFA4 IRF8 CYP4F2 GLDC PODXL HTR3B STMN2 RNF157 PAPPA2 RRAGD RAB20 MTARC2 NLRP12 VAX2 ARHGEF2 CPXM1 RFX5 MCC FMO1 PLAU NOX4 NPR3 DBH ZBTB9 KIF14 PRDM16 PKDCC SMOC2 CSPG5 HSP90AB1 MARCHF3 PYGO2 SGCZ LAMC1 CTSL RDH5 FEN1 SLC26A6 THSD1 KCNJ12 CYP2D7 ACACB MAPK8IP2 NES RIMBP3B IGSF3 KEL HOGA1 FLRT2 CFAP74 MAPK12 EFNB3 CPD PIK3R1 MYO1A FOXO1 HLA-DRB5 SLC17A3 CDH13 HOXA13 BMPER MPZ MDK RDH16 EGR1 SKA3 TEAD2 COL4A2 MELK CLDN22 CDH23 COL24A1 SLC27A6 C6 CENPW HMGB2 TCF19 SHLD1 RHBG PAFAH1B3 EHD3 DUSP10 BHLHA15 HLA-DPA1 FABP4 TGFB2 HLA-DQA2 CILP ADAMTS1 CLSPN SLC5A6 UBE2T CCL2 MT1G SDS DLGAP5 AURKB ADAMTS20 MMP11 SOX11 BIRC3 FGF23 CDC20 TMEM98 SLC5A3 KLKB1 NANOS1 FLVCR1 PRCC SIGIRR NAP1L1 PTGIS JAG2 MYH7 S100A8 EFEMP1 TRPV1 DCXR AEBP1 FAT1 INSRR BAIAP2L2 RYR2 EXTL1 PRRX1 VWA2 CLU SOX13 NT5C1B SLC34A2 CCL19 PAIP2B GNAZ AGPAT2 RAB3C C8B MT2A DGAT2 UGT1A8 NCAM1 CYP1B1 PTPRB CDC7 KCNC1 MATN3 NAV3 SERPINB2 NGF ACKR3 MAT1A PRKDC HAMP CCNP H2BC11 PCDHB5 CYP2J2 RTKN2 EPPK1 ANG ACADL ACSM1 H2BC15 CYP39A1 CDCA7 EDNRB CR1 NXN LRRC14 MSMP PTP4A3 GRIN2B ACTG2 TNNT2 SFRP1 GPR171 COL1A1 SLC24A5 H2BC17 FXYD1 CLIC1 GDF1 DBF4 ATP9A DSCAM ADRA2B RAB3D SLC39A5 STMN3 TPX2 GAP43 BCAT1 GSN SUCO CCN3 MAP10 HSD17B6 GRM7 HOXD4 B4GALNT2 MTCL2 NPY5R EPHB1 PDGFRB SYT10 GLP1R ORM2 CTSV RAB25 TRIM16 SULF1 STMN1 IYD PLP1 MARCO SLC22A3 ABCC10 CD5L ACAA2 NAMPT STK17A ADCYAP1R1 NOTCH3 KITLG SRD5A1 POTEF LILRB2 EHMT2 SLCO2A1 NPY1R KLHL12 AVPR1B CDC6 AXL STAB2 VPS45 MOSPD1 DCN PRUNE1 CLEC4D FER1L6 PLG RNF43 GINS1 PCDHB11 IBSP ZG16 CYP2C8 SYT5 GORAB CACNA1S ARHGAP11A XCL1 CAND2 RAB3B AGO2 SNX27 SLPI DSEL FGG UHRF1 KIF11 GRHL2 CD34 AKR1C4 TKFC WNT2 CDH11 SAPCD2 TACC3 IL1B MYMX ZBED2 APOH ECRG4 RMI2 IL13RA2 MT1E NR4A3 KRT17 NMUR1 RAMP3 ATAD5 SLC22A1 PTGDS SQLE LILRB1 TMSB15A SCRIB TMEM237 FOXN4 MAP1B SPINK5 TMEM278 IER3 CENPH THBS1 PHYH CAT ARHGAP39 CCL18 PALLD MMUT DACH1 ENO3 WHRN PLXNC1 MEFV GPC3 PCK1 GABRR3 HAAO PM20D2 CPZ INTS3 CRHBP CD109 TENM3 VCX EYA1 ZNF724 GNPAT CLYBL KIF23 BIRC5 RAB26 CYP3A4 SEZ6L2 BTG3 MYB ZNF669 ZNF92 MAGED4 SIX4 IGF2BP2 RHEX THBS2 C7 SLCO1B1 VPS72 CYP4V2 FBXO32 TRPV3 TBX20 ZNF572 GCKR ELAPOR2 RRS1 CSF3R DISP3 CDCA2 ADGRE1 TIMD4 ACAA1 MT1X ALDOB TCF21 C1R CPLX2 STMND1 CDK1 FOXM1 HMGN4 MYT1 PCK2 SYT9 NDNF B3GNT5 THBS4 JAG1 ITPKA RASEF FCN2 RGS10 FERMT1 DCX LOXL2 C1QTNF3 SEPTIN5 PER1 CHML CD200 KCP PRXL2B ISX ALKAL1 CHST4 MYH4 P2RY12 PCDHB2 PDE2A CAD TBC1D16 CXCL6 VCAM1 PTGER2 CHRNA4 SIPA1L3 CPT2 PTGFR PTHLH SLC34A1 SFRP4 DBNDD1 CCNA2 AGXT2 VASH2 FCGR3A BMP10 MCAM JPH1 ITGA6 COL9A1 TBX4 SKA1 IL11 ATP13A4 AHNAK2 EI24 PHLDA3 ADH4 NRXN3 PDLIM7 DCDC2 MTR TNFRSF19 SMARCA4 KCNQ3 ANXA2 MTARC1 NECAB3 CFAP54 HTR1D ACOT12 SOX9 SCAMP3 ID2 DEPDC1 CCL20 SORT1 HAO2 DHRS4 OSMR GABRA5 CDC25C ASPH MEP1A APOBEC3H KCNJ16 PTH1R H2BC21 TRPS1 SLC52A2 SULT1C3 HDAC11 HMGA1 ETV4 COL3A1 SOX4 DNMT3A SULT1A2 CH25H H2BC9 LECT2 THY1 CCN5 BACE2 UBD NTRK3 ANLN IGF1 PTK7 FOXI2 SLITRK4 CHI3L1 HTR2A IL33 STYXL2 C1QTNF1 IRX3 EMX1 HEY2 WNK4 ROR2 SH3PXD2B TDO2 CYP3A43 UGT1A7 PDGFA SERPINI1 SLC1A3 VIPR1 CDHR2 COL22A1 CIDEB PSPH DEPDC1B EPB41L4B CILK1 ADAMTS13 E2F1 ITGAD AREG TCIM CYP17A1 SULT1A1 ACBD4 SPINT2 SULT1E1 PCCA ZNF695 E2F7 CBFA2T3 FITM1 TPM2 TACSTD2 KMO KCNH4 SLC38A1 ACSL1 TUBB2B FNDC5 BICC1 SLC25A25 PAH FCN3 CYP2C9 MKI67 CRP FSTL3 RFX8 EPCAM GADD45A PTGS2 SNAP25 E2F2 SLC26A3 CACNA1G LBH FGB EHF IFI30 CCR1 PLXNA4 TES PLA2G2C RNF213 ZIC5 RBM24 STC2 POTEI STRIP2 ADGRL3 HBA1 STRA6 MINAR1 KCNJ10 RIMBP3C PRAME SYCP1 ABCA12 MAGEA1 GSDME EZH2 PNMA3 ADIRF SLCO1B3 MAPK13 ARHGAP40 SLC39A12 MMP7 EPHX2 COL5A2 STRA8 MAD2L1 ADGRV1 IFI16 AKR1D1 LAMA3 MPZL1 NFAM1 DLL4 H2AC25 MYO5C CLSTN2 CLCNKA LYZ DIAPH3 GADD45G ODAM PAQR8 TPTE2 STXBP6 COLEC11 DGKI ENPP2 KIF2A FAM3B GNA14 NOCT CYRIB PNMA1 H3C14 ACOT2 CES1 HKDC1 EHHADH SIGLEC1 TLL2 F9 GMNN GHRHR ADGRL4 CHRNA3 LIPC GBA3 CYP2A6 HDGFL3 MBL2 LCAT FGFR3 ASIC3 ADH7 GDF2 S100A10 CRIM1 CCN2 BCO2 FIGNL1 SDSL NUF2 SMPX P2RX3 CXCR2 CYP4F12 SEPTIN1 DLX6 HROB SRD5A2 SEPTIN3 BLM TNFRSF6B GBP7 MNX1 ABL2 GCGR G6PD RASGRF1 YWHAZ DKK3 SHMT1 MYEF2 GABRP ADGRB2 CYP4A22 HSD17B2 ASTL HJV CD4 BUB1 HPGD PAGE4 ASXL3 CYP2B6 ZNF727 LRAT BDH2 FBN1 PRKAA2 ACAT1 NPHS1 DLX5 SPAG6 GLTPD2 CCNB2 SPOCK1 RIDA CFAP61 TM6SF2 LGI1 KCND3 SIGLEC16 HLA-DRB3 INTS7 MFSD2B UGT1A4 GADD45B ADM COL2A1 ABAT ZNF560 PEG3 DTNA UGT1A10 CRIPTO SYT8 MFSD2A ROBO2 HILPDA TRAIP EGR2 FPR2 TRIB1 GALNT17 LEF1 GRIA2 BASP1 LMNB2 APOA1 XRCC2 SLC19A3 ADAMTS18 VXN ACOT1 FCGR3B CAPG DDI2 MFSD6 IRAK1 KIF2C PON3 APOF KIF18B GBP2 RAP2A TRIM31 LHFPL4 JCHAIN ITGBL1 DPEP1 LIME1 SEMA7A SLC27A2 DDT MAP2 MT1H RBM3 SERPINA4 ANXA3 FXYD6 ARHGAP11B GHR MT1M C8A VNN1 H2BC8 DPF3 SSPN REG3A ECT2 LVRN HJURP EXO1 GSDMC AMH ILF2 NPFFR2 NIBAN1 ACBD7 IGFBP3 NUSAP1 CYP26A1 F2 ARID4B CKS2 SFN COL4A1 HK3 LILRA2 TENT5B EPHA10 ESM1 DUSP1 AVPI1 GLYAT ZIC2 TAGLN2 ATP6V1C1 PLK4 ALPK2 CD1D SAA1 ATOH8 ELOVL7 COLEC12 TPRN GSTA2 PTGR1 FGA CTNNA2 FXYD3 CDH8 GLMP LYVE1 IL1RAP ARK2C ADGRE2 PCLAF OSR2 KIF4A DNASE1L3 SLCO2B1 CDCA8 NNMT CCNF HMGA2 HSD3B2 TLX1 FZD6 CYBRD1 ITIH4 ADGRG6 CYP1A2 IGF2BP1 ALPK3 MICB TTK GOT2 WFDC1 TRABD2A SALL4 ADGRD1 PRELID3A ALDH8A1 HPR NR1I2 RANBP3L DBNDD2 MT1F IRF2BP2 TPPP2 ID1 DKK1 SERPING1 TFAP2A GBA1 MCM2 RAB11FIP4 E2F8 NUDT1 F11 RSPO3 SLC7A8 SERPINA11 SLC6A8 BCAN HBD S100A12 SLC44A5 SERPINE2 STEAP4 NSMCE2 SCN4A ADGRG7 CTNND2 C1RL H2AC8 BCL9 TGM3 ADRA1B CCNB1 CDKN3 MSH2 SKAP1 TESMIN ZBTB41 INAVA SLC38A2 ZNF704 SLC6A20 UPK3A DCDC1 GABRQ NECTIN4 CP LTBP2 CSPG4 THRSP PIK3R2 JCAD ADCY1 ACLY MAGEB17 CYP2C18 BARD1 BEX1 MKRN3 PCDHB13 GCNT3 EFNA4 TRAM1L1 CCBE1 COL7A1 PLK1 BOP1 DKK2 KCNJ5 PPP4R3C TOP2A WDHD1 GJC1 ACSM3 METTL18 CD244 NEB UGT1A9 COG2 CD46 CEP131 TARBP1 CCDC80 SRPX INSIG1 H2BC13 MLYCD LHPP RIMS2 ROBO1 FXYD2 GLUL RECQL4 CA2 SHOX2 ST6GALNAC5 ZNF300 EPHA2 FREM2 GLS SLC30A3 MID1IP1 PDK4 CD24 PLCB4 S100A9 NPNT SMG5 KCNE5 NUP133 MAP4K4 GRAMD1C UGT2B28 MCM10 PTPN14 SULF2 GPSM1 SHISA9 EREG GNG4 PRR11 ZNF696 ZNF83 POLQ ITGA9 CTSE CLEC3B CENPE SLC38A4 FBXO43 SHC1 SHCBP1 RNF227 CXCL14 ACSM2A IKBKE BMP5 GRHPR ASS1 CPEB3 KIF20B WDR76 ECHDC3 CLDN10 CLK2 UBE2S ZFPM2 IL6 DUSP2 TNFSF11 DEFA1 PABPC1 PTPRT TASL HHIP MEOX2 BTNL3 CNIH4 CKAP2 TRPV4 ADAMDEC1 AFF2 ZNF730 SEPTIN8 TEDC2 RRM2 CYP3A7 NR3C2 ANOS1 HEY1 BMP7 CLDN15 ACADM ERFE TMIGD3 MMP14 NSD2 APCS MST1 EPHA3 GSTA1 COL8A1 GAD1 OTX1 TAF6 PCSK9 MAP2K1

Column: JMV-97-e70742-s005.xlsx-Suppl_Table_2f-Unnamed_1; JMV-97-e70742-s005.xlsx-Suppl_Table_4b-Unnamed_1
Genes (156): CKAP2L PCOLCE2 TXNDC5 PROK2 CCR3 LRRN1 MGAM NSUN7 PFKFB2 DPYSL3 EBI3 CYP4F12 PTGDR2 LRRC36 TIMP4 LTF HPD ADM C1QC CA4 OLFM1 COL17A1 RNASE1 GLDN TMEM45A CD160 WDR5 RLN3 HDC NSG1 CACNA1E LYPD2 S100P UTS2 CCNJL MANSC1 C2CD4B CNTNAP3B KL CCL18 RAB3IL1 AMPH THBS1 MS4A2 WFDC2 NRN1 MMP8 ITGB8 RETN SLC26A8 LCE5A SPRR2F ALOX15B IL4 CHIT1 MMP9 SLC22A31 AKAP12 CEACAM8 ATP2C2 TIFAB LILRB5 GCSAML BMX MRC1 GALNT14 FCER1A TNFAIP6 LDHC CPE HPGDS IL10 DAAM2 TP53TG3D PADI2 MAOA NXPH4 CACNG6 CYP4F2 PCSK9 KRT23 LYVE1 WFDC1 OTX1 NNMT IL5RA IGSF21 ADAMTSL3 LRRTM1 CD177 C1QB ADAMTS2 IL1R2 OLAH LCN2 SLC51A ALPL SYN2 ISLR2 ARG1 IL1R1 NOG CD248 OLFM4 KREMEN1 LAIR2 NR4A1 SKA3 VSIG4 FCGBP GRB10 TEKT5 KCNK17 ANXA3 TRIM49 LGALS14 DCANP1 ZMAT4 CNTNAP3 LRG1 SLCO2B1 VNN1 SPP1 ZDHHC8 SLC1A3 TFF3 TRIM51 CYP4F3 PGLYRP1 PPARG LGALS2 TMIGD3 BTNL8 CYYR1 HHIP SIRPB1 C4BPA TPST1 CPA3 NR2E1 TNS1 FMN1 PLIN4 BPI GATA2 PRDM5 PLIN5 ANLN COL13A1 CYP19A1 SPRY2 KRTAP6-3 CEACAM1 INHBB ENPP3 TMT1B

Column: JMV-97-e70742-s005.xlsx-Suppl_Table_2f-Unnamed_2; JMV-97-e70742-s005.xlsx-Suppl_Table_4b-Unnamed_2
Genes (203): RIDA SEL1L3 EGR2 FCMR CXCL6 CRIM1 FGL1 ACKR3 TENT5C EPHA3 FXYD2 MT1HL1 C7 GSN MXRA5 TMEM125 HAMP SFN CYP39A1 CCDC80 NAMPT TNFRSF11B OSMR CILK1 ENPP2 HPR IGFBP7 FREM2 SH3YL1 CYP2B6 CCDC198 CYP1B1 GPR171 SLC12A2 GDF2 ALKAL2 F3 ADGRG7 CCN1 THBS2 DUSP2 COL5A1 SHBG CLIC6 UGT2A3 HLA-DRA TIMP1 COXFA4L3 CH25H BICC1 RSPO3 BACE2 A2M GAREM1 SGCE CHI3L1 PALM2AKAP2 ALDH3A1 SDS PFKFB3 DYNLT5 MFSD2A CLTRN CALHM6 ALPK2 COL3A1 SPINT2 AREG UGT2B17 SRPX PTGIS CD24 CXCL12 COL1A1 RAB25 MGP BMP2 TAFA5 SPP2 FOSB EPCAM PEG3 CHST4 G6PC1 STMN2 RASD1 OIT3 NQO1 ANXA3 COL6A3 UNC93A KMO VCAN GPX3 PWWP3B ADGRB3 ELOVL7 FSTL3 TNFRSF17 PNMA1 CD1D BEX1 SMPX INSIG1 APOF RCAN2 SSPN AKR1B10 DCDC2 HSD17B2 PDZK1IP1 NPTX2 GRK3 CLDN10 GEM TERB2 FABP4 GPR158 SACK1D CCL2 PTGDS FCN2 LXN CCL20 MCUB COLEC11 EFEMP1 AEBP1 CYS1 ITGBL1 LBP DSEL AFP FRMD3 TLCD4 C11orf96 HAL ZFPM2 IGFBP6 RGS2 CFTR LBH PROM1 C9 C16orf54 RTL6 TCIM SLPI CD69 MMP11 PIP4P2 ENPP5 CLSTN2 LCN2 PLPP4 FAM3B TMEM200C SPINK1 KCNU1 GUCY1A1 NRG1 GABRP MYH4 IL7R EEIG2 IFI16 TMEM45A SYT8 RBP1 KRT23 CCDC196 CYBRD1 ODAM HLA-DPA1 RUBCNL IGFALS KCNJ16 MMP7 THRSP CAND2 CXCR4 LGALS3 ADRA2A BEX2 ACSL4 CNTN3 CRP MYC JCHAIN CA2 CES3 INTS6L RACGAP1 AGTR1 ITGB8 PGC CCN2 CCL19 PLPP2 IER3 ABI3BP SULF2 ZIC2

Column: JMV-97-e70742-s005.xlsx-Suppl_Table_2f-Unnamed_3; JMV-97-e70742-s005.xlsx-Suppl_Table_4b-Unnamed_3
Genes (205): RGS1 RNPC3 SLC41A2 CPEB2 TTC17 ABO H4C14 RND1 RHBDD2 VLDLR CAP1 ARL11 OTUD7A RPL10A PIP5K1B RBM33 IL9R ZNG1E FBXL3 ZNF285 NFKBIZ PRCD ZNF705A ULBP3 MRPL45 CD302 SIK1 RPS15 RAPGEF2 SAMD8 EOLA2 ZNF655 TYW1 CMTM1 MMRN2 FBXL13 SLC9A3 ZNF677 ZC3HAV1L PIK3AP1 H4C15 NACA2 UBXN2A BFSP1 COL6A6 ACAP2 SLC25A33 CCDC77 HEMGN B3GAT2 C17orf100 LHFPL5 ZNF670 TYW1B TMLHE C11orf65 KCNRG CCNY FCRL1 SPTY2D1 ZNF135 FAM177A1 OR4D1 FLRT1 CCDC136 TMEM167B LPGAT1 FBXO33 ZNF396 SYNGAP1 SLC2A14 IL17C LRRC37B IL17RE UBQLN1 HARS1 OTUD6B CSRNP1 HERPUD2 NMNAT3 ZDHHC23 FMNL2 PKN2 LMO2 PARD3B ZNF233 SF3B1 MIA2 TNFAIP3 HOMER3 MND1 SETD1B SNX25 ZDHHC11 NOG ERMN ERRFI1 WNT2B LILRA1 KIF26B METRNL EGR3 PAIP2 IRF1 CCL20 B3GNT5 CXCL16 NLRC4 WBP2NL DNAH10 RBBP4 PABPC1 ZNF572 CD300LF PRRT3 PARD6G ICOSLG ARL4A FBXO10 EGR1 GPSM1 EAF1 USP15 KRABD2 BLTP3B VKORC1L1 SYS1 SACK1D PIWIL4 TMED8 LHX4 SLU7 RC3H2 HEATR4 GCNT4 CD2BP2 ZNF791 CD180 FAM171B TNFRSF13C C17orf107 TRMT11 MYL12A ARHGEF40 DUSP10 IRF2BP2 ZNF75A TIAM2 ACHE CHD6 GCNT7 MIER1 MMP11 ATF7 ANLN KDM3A EME2 PHACTR1 HLA-DQA1 AMIGO1 YBX1 TMEM81 TMEM163 ME2 PUS10 ITGB1 ZNF483 CYBB RNF5 KLHL15 MXRA8 GPT2 CACHD1 ATP8A2 AJUBA MS4A7 RGPD1 CCL4 RBMX PMAIP1 MOB4 RPS4Y1 FLG2 CDK13 POLN TIGD7 APOLD1 ZNF284 LCN10 SHC2 RAB34 USP36 FAM156B UBE2E1 DEGS2 SYAP1 LTAP1 PDXP CAMKK1 PIGS NKIRAS1 PLK2 ZG16B ATP6V1C2 ADD2
